Gene lists read by software from the paper's tables and supplementary files (Rummagene). Names were converted to human gene symbols, whatever the organism studied; row order is not kept.

Genes (11): EIF2AK3, EP300, FOS, GSK3B, JUN, KEAP1, MAFF, MAFG, MAFK, MAPK3, PIK3CA
Column: OMCL2022-8450087.nxml--Cancer_type
Caption: detailed information of the multivariate Cox regressions in LUSD, BRCA, and STAD was shown (**Table 1**)  The correlation coefficients of the Cox regression in LUSC, BRCA, and STAD. ∗p < 0.05 and ∗∗p < 0.01LUSCEIF2AK3JUNMAFFMAPK3BRCAEP300FOSGSK3BMAFKPIK3CASTADKEAP1MAFG

Genes (23): ATF4, BACH1, CREBBP, CUL3, EIF2AK3, EP300, FOS, FOSL1, GSK3B, JUN, KEAP1, MAF, MAFF, MAFG, MAFK, MAPK1, MAPK3, MAPK7, MAPK8, MAPK9, PIK3CA, PRRT2, RIT1
Column: 8450087.f4.txt--Unnamed_1
Caption: Supplementary Table 2: the variant class of Nrf2 pathway-related genes across 33 cancer types  Click here for additional data file

Genes (9): FOSL1, JUN, MAF, MAFF, MAFG, MAPK3, MAPK8, MAPK9, PRRT2
Column: 8450087.f11.txt--Supplementary_table_9_The_correlation_between_Nrf2_pathway-related_gene_expressions_and_drug_susceptibility
Caption: Supplementary Table 9: the correlation between the Nrf2 pathway-related gene expressions and drug susceptibility  Click here for additional data file

Paper: PMC8886747
